Paper: PMC11106148
Source: Rummagene, which extracts columns of genes from supplementary tables. Genes are given as human symbols even where the study used another organism, and not in the table's order.

Column: 417_2023_Article_6360.nxml-Table_2-Diagnosis
Genes (16): SDCCAG8 BBS10 PANK2 USH1G NPTX2 IFT54 WDR19 USH2A BBS2 PCDH15 ABHD12 CDH23 MYO7A TTC8 ARSG MKKS

Column: 417_2023_Article_6360.nxml-Table_2-Unnamed_4
Genes (9): PANK2 DNAJC21 BBS1 CNNM4 MT-ATP6 NPHP1 ABHD12 ARL2BP ADGRV1

Column: 417_2023_6360_MOESM1_ESM.docx-0-Gene
Genes (23): USH1G TTC8 MKKS DNAJC21 WDR19 BBS2 CDH23 IFT54 BBS1 NPHP1 MT-ATP6 BBS10 NPTX2 ARSG MYO7A PCDH15 CNNM4 USH2A SDCCAG8 ARL2BP PANK2 ADGRV1 ABHD12
